Source: Rummagene, which extracts columns of genes from supplementary tables. Genes are given as human symbols even where the study used another organism, and not in the table's order.

Genes (730): A2M AAAS ABR ACD ADAM10 AHCTF1 AKAP13 AKT1 ALYREF ANAPC1 ANAPC10 ANAPC11 ANAPC2 ANAPC4 ANAPC5 ANAPC7 AP2A2 AP2B1 AP2M1 AP2S1 APH1A APOA4 APOB APOC2 ARAP1 ARAP2 ARHGAP1 ARHGAP17 ARHGAP26 ARHGAP30 ARHGAP32 ARHGAP35 ARHGAP4 ARHGAP45 ARHGAP5 ARHGAP6 ARHGAP8 ARHGDIG ARHGEF12 ARHGEF16 ARHGEF3 ARHGEF4 ARHGEF7 ARHGEF9 ATG3 ATG7 ATP5F1A ATP5F1B ATP5F1C ATP5F1D ATP5F1E ATP5MC1 ATP5ME ATP5MG ATP5PB ATP5PD ATP5PF ATP5PO ATR ATRIP AURKA AURKB BANF1 BCR BIRC5 BRF1 BRF2 BRMS1 BUB1B BUB3 CAVIN1 CCAR1 CCNB1 CCNC CCNT2 CD2BP2 CDC16 CDC23 CDC25A CDC25B CDC25C CDC40 CDC45 CDC7 CDCA8 CDK7 CDK8 CDK9 CENPA CENPC CENPE CENPF CENPH CENPI CENPK CENPL CENPM CENPN CENPO CENPP CENPQ CENPT CENPU CHEK1 CHN1 CHN2 CLASP1 CLASP2 CLP1 CLSPN CLTA COX4I1 COX5B COX6A1 COX6B1 COX6C COX7A2L COX7B COX7C COX8A COXFA4 CPSF1 CPSF2 CPSF3 CSTF1 CSTF2 CSTF3 CYC1 CYCS DBF4 DDB1 DDB2 DDX20 DDX23 DHX38 DHX9 DLC1 DNAJC8 DSN1 ECT2 EEF1A1 EEF1B2 EEF1D EEF2 EFTUD2 EGF EIF1AX EIF1B EIF2B1 EIF2B3 EIF2B4 EIF2S1 EIF2S2 EIF2S3 EIF3A EIF3B EIF3C EIF3D EIF3E EIF3F EIF3G EIF3I EIF3J EIF3K EIF4A1 EIF4A2 EIF4B EIF4E EIF4G1 EIF4H EIF5 ELL ELOA ELOB ELOC EPS15 EPS15L1 ERCC1 ERCC2 ERCC3 ERCC4 ERCC5 ERCC6 ERCC6L ERCC8 ESR1 ETF1 ETFA ETFB FAM13A FBXO5 FEN1 FGD1 FGD2 FGD3 FGD4 FUS FZR1 GDI1 GDI2 GEMIN4 GEMIN5 GEMIN6 GEMIN7 GTF2A1 GTF2A2 GTF2B GTF2E1 GTF2E2 GTF2F1 GTF2F2 GTF2H1 GTF2H2 GTF2H3 GTF2H4 GTF3A GTF3C1 GTF3C2 GTF3C5 HADHA HADHB HDAC1 HDAC7 HDAC8 HDAC9 HLA-DMA HLA-DMB HLA-DOA HLA-DOB HLA-DPA1 HLA-DPB1 HLA-DQA1 HLA-DQA2 HLA-DQB1 HLA-DRB1 HLA-DRB3 HMGA1 HNRNPA0 HNRNPA1 HNRNPA2B1 HNRNPA3 HNRNPC HNRNPD HNRNPF HNRNPH1 HNRNPH2 HNRNPK HNRNPL HNRNPM HNRNPR HNRNPU HNRNPUL1 HSP90AB1 HUS1 INCENP INPP5B ITGB3BP ITK ITSN1 KALRN KIF18A KIF2A KIF2C KNL1 KNTC1 KPNB1 LAT LCP2 LPL LSM11 LSM2 LZTS1 MAD1L1 MAD2L1 MAGOH MAPRE1 MCF2 MCF2L MCM2 MCM3 MCM4 MCM5 MCM6 MCM7 MCM8 MED10 MED12 MED14 MED15 MED16 MED17 MED20 MED23 MED24 MED26 MED27 MED30 MED31 MED4 MED6 MED7 MED8 MIS12 MNAT1 NBN NCBP1 NCBP2 NCOA6 NCSTN NDC80 NDE1 NDEL1 NDUFA1 NDUFA10 NDUFA11 NDUFA12 NDUFA13 NDUFA2 NDUFA3 NDUFA5 NDUFA6 NDUFA7 NDUFA8 NDUFA9 NDUFAB1 NDUFB1 NDUFB10 NDUFB11 NDUFB2 NDUFB3 NDUFB5 NDUFB6 NDUFB7 NDUFB8 NDUFB9 NDUFC1 NDUFC2 NDUFS1 NDUFS2 NDUFS3 NDUFS4 NDUFS5 NDUFS6 NDUFS7 NDUFS8 NDUFV1 NDUFV2 NDUFV3 NEK2 NELFA NELFB NELFCD NELFE NET1 NFKB1 NFKB2 NFX1 NGEF NSL1 NUDC NUDT21 NUF2 NUP107 NUP133 NUP155 NUP160 NUP188 NUP205 NUP210 NUP214 NUP35 NUP37 NUP42 NUP43 NUP50 NUP54 NUP58 NUP62 NUP85 NUP88 NUP93 NUP98 OBSCN ORC1 ORC2 ORC3 ORC4 ORC5 ORC6 PABPN1 PAFAH1B1 PAG1 PAPOLA PCBP1 PCBP2 PCF11 PCNA PHAX PHF5A PIK3R2 PLCG1 PLEKHG2 PLEKHG5 PLK1 PMF1 POLA1 POLA2 POLD1 POLD2 POLD3 POLD4 POLE POLR1A POLR1B POLR1D POLR2A POLR2B POLR2C POLR2D POLR2E POLR2F POLR2G POLR2H POLR2I POLR2J POLR2K POLR2L POLR3B POLR3D POLR3E POLR3H POT1 POU2F1 PPP1CC PREX1 PRIM1 PRIM2 PRMT1 PRMT5 PRPF4 PRPF6 PRPF8 PSENEN PSIP1 PSMA1 PSMA2 PSMA3 PSMA4 PSMA5 PSMA6 PSMA7 PSMB1 PSMB10 PSMB2 PSMB3 PSMB4 PSMB5 PSMB6 PSMB7 PSMB8 PSMB9 PSMC1 PSMC2 PSMC3 PSMC4 PSMC5 PSMD1 PSMD10 PSMD11 PSMD12 PSMD13 PSMD14 PSMD2 PSMD3 PSMD4 PSMD5 PSMD7 PSMD8 PSMD9 PSME1 PSME2 PSME3 PTBP1 PTTG1 RAC1 RAC2 RAC3 RACGAP1 RAD1 RAD23B RAD50 RAD9A RAD9B RAE1 RALBP1 RAN RANBP1 RANBP2 RANGAP1 RASGRF1 RASGRF2 RBBP4 RBM5 RBMX RBPJ RCC2 RELA RFC1 RFC2 RFC3 RFC4 RFC5 RHOA RHOB RHOBTB1 RHOBTB2 RHOC RHOF RHOG RHOH RHOJ RHOQ RHOT1 RHOT2 RHOU RHOV RNPS1 RPA1 RPA2 RPA4 RPL10 RPL10A RPL11 RPL12 RPL13 RPL13A RPL14 RPL15 RPL17 RPL18 RPL18A RPL19 RPL22 RPL23 RPL24 RPL26 RPL26L1 RPL27 RPL27A RPL28 RPL29 RPL3 RPL30 RPL31 RPL32 RPL34 RPL35 RPL35A RPL36 RPL36A RPL37 RPL37A RPL38 RPL39 RPL3L RPL4 RPL41 RPL5 RPL6 RPL7 RPL7A RPL8 RPL9 RPLP0 RPLP1 RPLP2 RPS10 RPS11 RPS12 RPS13 RPS14 RPS15 RPS15A RPS16 RPS17 RPS18 RPS19 RPS2 RPS20 RPS21 RPS23 RPS24 RPS25 RPS27 RPS27A RPS28 RPS29 RPS3 RPS3A RPS4X RPS4Y1 RPS5 RPS6 RPS7 RPS8 RPS9 RPSA RRN3 SDHA SDHB SDHC SEC13 SEH1L SF3A1 SF3A2 SF3A3 SF3B1 SF3B2 SF3B3 SF3B4 SF3B5 SF3B6 SGO1 SGO2 SKA1 SKA2 SLBP SMC1A SNAPC1 SNAPC2 SNAPC3 SNAPC4 SNAPC5 SNRNP200 SNRNP40 SNRNP70 SNRPA SNRPA1 SNRPB SNRPB2 SNRPD1 SNRPD2 SNRPD3 SNRPE SNRPF SNRPG SNU13 SNUPN SNW1 SOS1 SOS2 SPC24 SPC25 SPEN SPRY1 SRGAP2 SRRM1 SRSF1 SRSF11 SRSF2 SRSF3 SRSF4 SRSF5 SRSF6 SRSF7 SRSF9 SSRP1 STAG1 STAG2 STAM STAM2 STARD13 SUGP1 SUPT16H SUPT4H1 SUPT5H TAF1 TAF10 TAF11 TAF12 TAF13 TAF1A TAF1B TAF1C TAF4 TAF5 TAF6 TAF9 TAGAP TAOK1 TBL1X TBL1XR1 TBP TCEA1 TERF2IP TIAM1 TIAM2 TINF2 TPR TRIO TTF1 TXNL4A U2AF1 U2AF2 UBA52 UBB UBE2C UBE2D1 UBTF UCP1 UCP2 UPF3B UQCR10 UQCR11 UQCRB UQCRC1 UQCRC2 UQCRFS1 UQCRQ VAV1 VAV2 VAV3 WDR77 XAB2 XPA XPO1 YBX1 ZNF473 ZWILCH ZWINT
Column: pcbi.1002164.s017.xls-supplementary-table-7-Interactor_1_Gene_symbol
Caption: by SinkSource+, annotated with MCODE cluster membership and information on interaction with HIV proteins. **Table S7**  Human PPIs in each MCODE cluster. The columns in the table are (a) MCODE cluster id, (b) Entrez Gene id of interactor 1 (c) gene symbol of interactor 1, (d) Entrez Gene id of interactor 2, and (e) gene symbol of interactor 2.(XLS)  Click here for additional data file

Genes (763): A2M AAAS ABR ACD AHCTF1 AKAP13 ALYREF ANAPC1 ANAPC11 ANAPC2 ANAPC4 ANAPC5 ANAPC7 AP2A2 AP2B1 APH1A APH1B APOC2 APOC3 AR ARAP1 ARAP2 ARAP3 ARHGAP1 ARHGAP10 ARHGAP11A ARHGAP11B ARHGAP12 ARHGAP15 ARHGAP17 ARHGAP18 ARHGAP19 ARHGAP20 ARHGAP22 ARHGAP24 ARHGAP25 ARHGAP26 ARHGAP28 ARHGAP29 ARHGAP30 ARHGAP31 ARHGAP32 ARHGAP35 ARHGAP4 ARHGAP44 ARHGAP45 ARHGAP5 ARHGAP6 ARHGAP8 ARHGAP9 ARHGDIG ARHGEF11 ARHGEF12 ARHGEF16 ARHGEF17 ARHGEF2 ARHGEF3 ARHGEF4 ARHGEF6 ARHGEF7 ARHGEF9 ATG3 ATP5F1B ATP5F1C ATP5F1D ATP5F1E ATP5MC1 ATP5ME ATP5MF ATP5MG ATP5PB ATP5PF ATP5PO ATP6V1H ATR ATRIP AURKA AURKB BANF1 BCR BIRC5 BRF1 BRF2 BTRC BUB1B BUB3 CAVIN1 CCAR1 CCNB1 CCNC CCNH CCNT2 CD2BP2 CD4 CDC16 CDC20 CDC23 CDC25A CDC25B CDC25C CDC27 CDC40 CDC42 CDC45 CDC6 CDC7 CDCA8 CDK8 CDK9 CENPA CENPC CENPE CENPF CENPH CENPI CENPK CENPL CENPM CENPN CENPO CENPP CENPQ CENPT CENPU CHN1 CHN2 CLASP1 CLASP2 CLP1 CLSPN COX5A COX5B COX6A1 COX6B1 COX6C COX7A2L COX7B COX7C COX8A COXFA4 CPSF1 CPSF2 CPSF3 CSTF1 CSTF2 CSTF3 CTDP1 CYC1 CYCS DCLRE1C DDB2 DDX20 DDX23 DEPDC1 DEPDC1B DEPDC7 DHX38 DHX9 DNAJC8 DSN1 ECT2 EEF1B2 EEF1D EEF1G EEF2 EFTUD2 EGF EGFR EIF1AX EIF2B2 EIF2B3 EIF2B4 EIF2S1 EIF2S2 EIF2S3 EIF3A EIF3B EIF3C EIF3D EIF3E EIF3F EIF3G EIF3H EIF3I EIF3J EIF3K EIF4A1 EIF4A2 EIF4B EIF4E EIF4G1 EIF4H EIF5 EIF5B ELL ELOA ELOB ELOC EPS15 EPS15L1 ERCC1 ERCC2 ERCC3 ERCC4 ERCC5 ERCC6 ERCC6L ERCC8 ESR1 ETF1 ETFB ETFDH FAM13B FGD1 FGD2 FGD3 FGD4 FUS FZR1 G3BP2 GDI1 GDI2 GEMIN4 GEMIN5 GEMIN6 GEMIN7 GMIP GRAP2 GSPT2 GTF2A1 GTF2A2 GTF2B GTF2E1 GTF2E2 GTF2F1 GTF2F2 GTF2H1 GTF2H2 GTF2H3 GTF2H4 GTF3A GTF3C1 GTF3C2 GTF3C4 GTF3C5 HADH HADHB HDAC1 HDAC4 HDAC7 HDAC8 HDAC9 HGS HLA-DMA HLA-DMB HLA-DOB HLA-DPA1 HLA-DPB1 HLA-DQA1 HLA-DQA2 HLA-DQB1 HLA-DRB1 HLA-DRB3 HMGA1 HNRNPA0 HNRNPA1 HNRNPA2B1 HNRNPA3 HNRNPC HNRNPD HNRNPF HNRNPH1 HNRNPH2 HNRNPK HNRNPL HNRNPM HNRNPR HNRNPU HNRNPUL1 HUS1 IKBKE IKBKG INCENP INPP5B ITGB3BP ITK ITSN1 KALRN KIF18A KIF2A KIF2B KIF2C KNL1 KNTC1 KPNB1 LCP2 LPL LSM10 LSM2 LZTS1 MAD1L1 MAD2L1 MAGOH MAP1LC3B MAP3K1 MAP3K14 MAPRE1 MCF2 MCF2L MCM2 MCM3 MCM4 MCM5 MCM6 MCM7 MCM8 MED10 MED12 MED13 MED14 MED15 MED16 MED17 MED20 MED23 MED24 MED26 MED27 MED30 MED31 MED4 MED7 MED8 MIS12 MNAT1 MYO9A MYO9B NBN NCBP1 NCBP2 NCOA6 NCOR2 NCSTN NDE1 NDEL1 NDUFA1 NDUFA10 NDUFA11 NDUFA12 NDUFA13 NDUFA2 NDUFA3 NDUFA5 NDUFA6 NDUFA7 NDUFA8 NDUFA9 NDUFAB1 NDUFB1 NDUFB10 NDUFB11 NDUFB2 NDUFB3 NDUFB5 NDUFB6 NDUFB7 NDUFB8 NDUFB9 NDUFC1 NDUFC2 NDUFS1 NDUFS2 NDUFS3 NDUFS4 NDUFS5 NDUFS6 NDUFS7 NDUFS8 NDUFV1 NDUFV2 NDUFV3 NEK2 NELFA NELFB NELFCD NELFE NFKB1 NFX1 NGEF NSL1 NUDC NUDT21 NUF2 NUP107 NUP133 NUP153 NUP155 NUP188 NUP205 NUP210 NUP214 NUP35 NUP37 NUP43 NUP54 NUP58 NUP62 NUP85 NUP88 NUP93 NUP98 OBSCN OCRL OPHN1 ORC1 ORC2 ORC3 ORC4 ORC5 ORC6 PABPN1 PAFAH1B1 PAG1 PAPOLA PCBP1 PCBP2 PCF11 PCNA PHAX PHF5A PIK3R2 PLCG1 PLEKHG2 PLEKHG5 PLK1 PMF1 POLA1 POLA2 POLD1 POLD2 POLD4 POLE POLR1B POLR1C POLR1D POLR2A POLR2B POLR2C POLR2D POLR2E POLR2F POLR2G POLR2H POLR2I POLR2J POLR2K POLR2L POLR3B POLR3D POLR3E POLR3H POM121 POU2F1 PPP1CC PREX1 PRIM1 PRIM2 PRMT1 PRPF4 PRPF6 PRPF8 PSENEN PSIP1 PSMA2 PSMA3 PSMA4 PSMA5 PSMA6 PSMA7 PSMB1 PSMB10 PSMB2 PSMB3 PSMB4 PSMB5 PSMB6 PSMB7 PSMB8 PSMB9 PSMC1 PSMC2 PSMC3 PSMC4 PSMC5 PSMD1 PSMD10 PSMD11 PSMD12 PSMD13 PSMD14 PSMD2 PSMD3 PSMD4 PSMD5 PSMD6 PSMD7 PSMD8 PSMD9 PSME1 PSME2 PSMF1 PTBP1 PTTG1 RAC1 RAC2 RAC3 RACGAP1 RAD1 RAD17 RAD23B RAD9A RAE1 RAN RANBP1 RANBP2 RANGAP1 RASGRF1 RASGRF2 RBBP4 RBM8A RBMX RCC2 REC8 RELA RFC1 RFC2 RFC3 RFC4 RFC5 RHOA RHOB RHOBTB1 RHOBTB2 RHOC RHOF RHOG RHOH RHOJ RHOQ RHOT1 RHOT2 RHOU RHOV RNPS1 RPA1 RPA2 RPA3 RPA4 RPL10 RPL10A RPL11 RPL12 RPL13 RPL13A RPL14 RPL15 RPL17 RPL18 RPL18A RPL19 RPL22 RPL23 RPL24 RPL26 RPL26L1 RPL27 RPL27A RPL28 RPL29 RPL3 RPL30 RPL31 RPL32 RPL34 RPL35A RPL36 RPL36A RPL37 RPL37A RPL38 RPL39 RPL3L RPL4 RPL41 RPL5 RPL6 RPL7 RPL7A RPL8 RPL9 RPLP0 RPLP1 RPLP2 RPS10 RPS11 RPS12 RPS13 RPS14 RPS15 RPS15A RPS16 RPS17 RPS18 RPS19 RPS2 RPS20 RPS21 RPS23 RPS24 RPS25 RPS27 RPS27A RPS28 RPS29 RPS3 RPS3A RPS4X RPS4Y1 RPS5 RPS6 RPS7 RPS8 RPS9 RPSA RRN3 SAP30 SDC1 SDHB SDHC SDHD SEC13 SEH1L SF3A1 SF3A2 SF3A3 SF3B1 SF3B2 SF3B3 SF3B4 SF3B5 SF3B6 SGO1 SGO2 SKA1 SKA2 SLBP SMC1A SNAPC1 SNAPC2 SNAPC3 SNAPC4 SNRNP200 SNRNP40 SNRNP70 SNRPA SNRPA1 SNRPB SNRPB2 SNRPD1 SNRPD2 SNRPD3 SNRPE SNRPF SNRPG SNU13 SOS1 SOS2 SPC24 SPC25 SRGAP1 SRGAP2 SRGAP3 SRRM1 SRSF1 SRSF11 SRSF2 SRSF3 SRSF4 SRSF5 SRSF6 SRSF7 SRSF9 SSRP1 STAG2 STAM STAM2 STARD13 STARD8 SUGP1 SUPT4H1 SUPT5H SYDE1 TAF1 TAF10 TAF11 TAF12 TAF13 TAF1A TAF1B TAF1C TAF4 TAF4B TAF5 TAF6 TAF9 TAGAP TAOK1 TBL1X TBL1XR1 TBP TCEA1 TERF1 TERF2IP TGS1 TIAM1 TIAM2 TINF2 TPR TRAF6 TRIO TRIP10 TTF1 TXNL4A U2AF1 U2AF2 UBA52 UBB UBE2D1 UBE2E1 UBTF UCP2 UCP3 UPF3B UQCR10 UQCR11 UQCRB UQCRC1 UQCRC2 UQCRFS1 UQCRH UQCRQ VAV1 VAV2 WDR77 XAB2 XPA XPC XPO1 YBX1 ZNF143 ZNF473 ZWILCH ZWINT
Column: pcbi.1002164.s017.xls-supplementary-table-7-Interactor_2_Gene_symbol

Paper: PMC3178628
